Paper: PMC4336544
Source: Rummagene, which extracts columns of genes from supplementary tables. Genes are given as human symbols even where the study used another organism, and not in the table's order.

Column: NIHMS612894-supplement-Supp_Table1.xlsx-Human-Factor
Caption: 52 D. melanogaster RFs, and 165 human RFs as a community resource (Fig. 1, **Supplementary Table 1**)
Genes (165): NFATC1 TFAP2A FOXA2 NFE2 STAT2 HNF4A CREB1 GABPB1 MAFF JUNB THAP1 SAP30 PBX3 HDAC2 STAT1 ZEB1 MXI1 ESR1 TCF12 NFYA SREBF1 BCLAF1 EP300 FOS ZNF263 ELF1 GATA2 CCNE1 STAT3 SMARCA4 CEBPD BDP1 SMARCB1 SIN3A FOSL2 HDAC6 POLR3A USF2 CEBPB PRDM1 NR3C1 NRF1 SMARCC1 CEBPZ FOXP2 ELK1 FOXM1 E2F6 TBL1XR1 SP1 SUZ12 BCL11A WRNIP1 POU2F2 IRF3 CBX3 IRF4 BRF2 ARID3A NFYB GTF2F1 EGR1 SUPT20H MEF2A ATF3 REST TBP RAD21 ESRRA GTF2B BHLHE40 JUND FOSL1 RCOR1 POU5F1 BRCA1 CTCF HDAC1 BACH1 ZBTB7A ZNF274 SIRT6 SREBF2 RXRA GATA3 XRCC4 FOXA1 NFKB1 YY1 TCF3 PAX5 MYC RBBP5 POLR2A BRF1 PPARGC1A MAZ ZNF217 NR2F2 ZZZ3 STAT5A SRF EZH2 TCF7L2 ATF1 SIX5 HMGN3 CCNT2 IKZF1 POLR3G CTCFL ZBTB33 JUN EBF1 MBD4 TFAP2C TAL1 ATF2 NELFE TEAD4 SETDB1 ELK4 MAFK HSF1 IRF1 MEF2C E2F4 TAF7 ZNF143 SPI1 E2F1 UBTF MYBL2 RFX5 SMARCC2 ILF2 HDAC8 NR2C2 BATF KAT2A TAF1 KDM5B NR4A1 SMC3 USF1 HNF4G NANOG MTA3 KMT2E CTBP2 CHD1 ZKSCAN1 BCL3 KDM5A RUNX3 MAX SP2 SP4 ETS1 TRIM28 NFIC CHD2 GATA1 PML PHF8
